Paper: PMC12070507
Source: Rummagene, which extracts columns of genes from supplementary tables. Genes are given as human symbols even where the study used another organism, and not in the table's order.

Column: 13058_2025_1987_MOESM5_ESM.xlsx-ER_Downreg_all-Genes
Genes (7): AFF1 B3GALT4 GSTK1 NHERF2 PALM RRAGA SOCS2

Column: 13058_2025_1987_MOESM8_ESM.xlsx-MHCII_correlation_T_cells-Genes_y; 13058_2025_1987_MOESM8_ESM.xlsx-MHCII_correlation_DC-Genes_y
Genes (11): CD74 CIITA HLA-DMA HLA-DMB HLA-DOA HLA-DPA1 HLA-DPB1 HLA-DQA1 HLA-DQB1 HLA-DRA HLA-DRB1
